Source: Rummagene, which extracts columns of genes from supplementary tables. Genes are given as human symbols even where the study used another organism, and not in the table's order.

Genes (30): NTRK2 FLT1 FGFR3 ERBB4 AXL ERBB2 DDR1 MST1R IGF1R RET KDR PDGFRA CSF1R NTRK1 NTRK3 FGFR4 ALK FGFR2 PDGFRB DDR2 FGFR1 INSR FLT3 TEK LTK EGFR MET FLT4 TIE1 KIT
Column: elife-21536-supp3.xlsx-Figure_5B-Unnamed_0; elife-21536-supp3.xlsx-Figure_5B-results-Kinase
Caption: Supplementary file contains numerical data for Figure 5B.DOI: http://dx.doi.org/10.7554/eLife.21536.019

Genes (39): FGR FGFR1 TYK2 KIT RET CSF1R STAT1 MST1R ALK FGFR2 ITK MET TEC EGFR LTK DDR2 FLT4 INSR ZAP70 PDGFRB FGFR4 ERBB2 ERBB4 BLK NTRK1 LYN NTRK3 AXL TEK DDR1 NTRK2 KDR SYK FGFR3 EGR1 FLT3 LCK PDGFRA IGF1R
Column: elife-21536-supp1.docx-3-Kinase
Caption: RTK inhibitors, as they only focus on a few RTKs or their disease-associated mutants (**Supplementary file 1A**)  Supplementary tables containing(A) Commercial providers of RTK activity profiling; (B) Nucleotide sequences cloned into the promoterless pGL4.17 vector expressing firefly luciferase; (C) Expression vectors used in the study; (D) Antibodies used in the study; (E) Literature survey of anti-RTK activity of BCR-ABL TKIs; (F) Primers used for reporter construction.DOI: http://dx.doi.org/10.7554/eLife.21536.017

Genes (28): MST1R PDGFRB FGFR4 FGFR2 ERBB2 KDR AXL NTRK2 EGFR FGFR1 INSR CSF1R ALK NTRK1 NTRK3 IGF1R TEK RET FLT3 DDR2 PDGFRA DDR1 KIT LTK ERBB4 FGFR3 MET FLT4
Column: elife-21536-supp1.docx-4-RTK

Paper: PMC5310841
